Gene lists read by software from the paper's tables and supplementary files (Rummagene). Names were converted to human gene symbols, whatever the organism studied; row order is not kept.

Genes (5): ACTA2, COL1A1, GUSB, TNFRSF12A, TNFSF12
Column: PATH-239-109-s003.docx-0-Target
Caption: Table S1. Human primers and probes  Click here for additional data file

Paper: PMC4949530
